Paper: PMC13760235
Gene lists read by software from the paper's tables and supplementary files (Rummagene). Names were converted to human gene symbols, whatever the organism studied; row order is not kept.

Column: DataSheet1.pdf-1-Marker
Genes (9): CD14, TNFRSF4, TNFRSF9, CD8A, CCR7, NCAM1, CD19, CD69, CD4
